Paper: PMC12275347
Source: Rummagene, which extracts columns of genes from supplementary tables. Genes are given as human symbols even where the study used another organism, and not in the table's order.

Column: 13287_2025_4521_MOESM1_ESM.xlsx-GZ_23020001_P6_72h_all_proteins-Gene
Genes (1346): AAK1 AARS1 ABCC1 ABCE1 ABI2 ABI3BP ACBD3 ACLY ACO2 ACOT7 ACOT8 ACP2 ACSL4 ACTG1 ACTG2 ACTN1 ACTN4 ACTR1B ACTR2 ACTR3 ADAM10 ADAM17 ADCY9 ADD1 ADGRA2 ADGRE5 ADISSP ADSL ADSS2 AEBP1 AFDN AGRN AHCY AHNAK AHNAK2 AHSA1 AHSG AIDA AIMP1 AKAP12 AKR1A1 ALB ALCAM ALDH7A1 ALDH9A1 ALDOA ALDOC ALPL AMIGO2 ANKFY1 ANO6 ANPEP ANTXR2 ANXA1 ANXA11 ANXA2 ANXA3 ANXA4 ANXA5 ANXA6 ANXA7 AP1G1 AP2A1 AP2B1 AP2M1 AP3B1 APEH API5 APOC3 APOD APP APPL2 APRT ARCN1 ARF1 ARF4 ARF5 ARF6 ARHGAP18 ARHGDIA ARHGEF1 ARHGEF2 ARL1 ARL15 ARL3 ARL6IP5 ARPC1B ARPC2 ARPC3 ARPC4 ASNS ATAD2 ATG3 ATG7 ATIC ATP1A1 ATP1B1 ATP1B3 ATP2A1 ATP2B1 ATP2B4 ATP5F1A ATP5F1B ATP6V0A1 ATP6V0D1 ATP6V1F ATRIP B2M B4GALT1 B4GAT1 BAG2 BAG3 BAG6 BAIAP2 BANF1 BASP1 BAX BCAM BET1L BGN BICD2 BLOC1S2 BLVRB BOLA2 BRK1 BROX BSG BST1 BUB3 C12orf57 C1QBP C1R C1S C2CD5 CAB39L CACNA2D1 CACYBP CAD CADPS2 CALD1 CALHM5 CALM3 CALML5 CALR CAMK2D CAND1 CANX CAP1 CAP2 CAPN1 CAPN2 CAPNS1 CAPRIN1 CAPZA1 CAPZB CARS1 CASK CASP14 CAT CAV1 CAVIN1 CBFB CBR1 CBX3 CCAR2 CCDC50 CCDC6 CCDC80 CCM2 CCNYL1 CCT2 CCT3 CCT4 CCT5 CCT6A CCT7 CCT8 CCZ1 CD109 CD151 CD248 CD276 CD44 CD46 CD55 CD81 CD99 CDC37 CDC42 CDC42BPA CDC42BPB CDCP1 CDH11 CDH13 CDH2 CEMIP2 CFH CFL1 CFL2 CHID1 CHMP4A CHMP4B CHMP6 CHORDC1 CHP1 CHST14 CKAP4 CKAP5 CLDND1 CLIC1 CLIC4 CLIP1 CLMP CLTC CLU CMTM6 CNDP2 CNN2 CNN3 CNP CNRIP1 COL12A1 COL18A1 COL1A1 COL1A2 COL3A1 COL4A2 COL5A1 COL5A2 COL6A1 COL6A2 COL6A3 COL7A1 COMMD3 COPA COPB1 COPB2 COPG1 COPS2 COPS4 COPS5 COPS8 COPZ1 CORO1C CPLANE1 CPNE2 CPNE3 CPPED1 CRKL CRYZ CS CSE1L CSPG4 CSRP1 CST3 CSTA CSTF3 CTBP1 CTH CTHRC1 CTNNA1 CTNNB1 CTNND1 CTPS1 CTSA CTSD CUL1 CUL2 CUTA CYB5B CYB5R3 CYBRD1 CYFIP1 CYRIB DAB2 DAD1 DAG1 DARS1 DBN1 DCBLD2 DCD DCN DCTN1 DCTN2 DDAH1 DDAH2 DDB1 DDR2 DDT DDX1 DDX17 DDX19A DDX39B DDX5 DIP2B DKK3 DLG1 DLG2 DNAJA2 DNAJB1 DNAJB2 DNAJC5 DNAJC7 DNASE1L1 DNM1 DNM1L DNPEP DOCK10 DOCK11 DOCK9 DPP3 DPP4 DPP9 DPYSL2 DPYSL3 DSG2 DSTN DTD1 DTYMK DUSP3 DYNC1H1 DYNC1LI1 DYNC1LI2 DYNLRB1 EBF2 ECE1 ECPAS EDIL3 EEA1 EEF1A1 EEF1B2 EEF1D EEF1G EEF2 EFCAB3 EFHD2 EFNB1 EGFR EHBP1 EHBP1L1 EHD1 EHD2 EHD3 EHD4 EIF2S1 EIF2S2 EIF2S3B EIF3A EIF3B EIF3C EIF3D EIF3E EIF3F EIF3H EIF3J EIF3K EIF3L EIF3M EIF4A1 EIF4A3 EIF4E EIF4G1 EIF4H EIF5 EIF6 ELAVL1 EMILIN1 EML2 ENDOD1 ENG ENO1 ENPP1 EPB41 EPB41L2 EPB41L3 EPHA2 EPHB2 EPHB4 EPRS1 ERBIN ERLIN1 ERLIN2 ESD ETF1 EXOC1 EXOC5 EXOC7 EXT1 EXT2 EXTL2 EZR F5 FABP4 FABP5 FAM120A FAM3C FAP FARP1 FAS FASN FBLN1 FBLN2 FBN1 FBN2 FDPS FERMT2 FH FHL1 FHOD1 FKBP10 FKBP1A FKBP3 FKBP4 FKBP5 FLII FLNA FLNB FLNC FLOT1 FLOT2 FLRT2 FLT1 FMNL2 FMNL3 FN1 FNTA FRMD6 FSCN1 FSTL1 FUBP1 FUCA2 G3BP1 G6PD GALK1 GALM GALNT1 GALNT2 GANAB GAPDH GARS1 GART GAS6 GBA1 GBE1 GBP1 GDI1 GDI2 GFPT1 GGH GGT5 GIPC1 GJA1 GLG1 GLIPR2 GLO1 GLOD4 GLRX GLRX3 GLTP GLUD1 GLUL GMPPA GMPPB GNA11 GNA13 GNAI1 GNAI2 GNAI3 GNAQ GNAS GNB1 GNG10 GNG12 GNG2 GNPDA1 GNS GOLGA7 GOLM1 GORASP2 GOT1 GOT2 GPC1 GPC4 GPI GPR158 GSN GSR GSS GSTM4 GSTO1 GSTP1 GYG1 GYS1 H1-10 H1-2 H1-4 H1-5 H2BC13 H4C1 HADHB HAPLN1 HARS1 HAS2 HAT1 HBB HDGF HDLBP HEBP1 HEBP2 HEG1 HEXB HIBADH HIF1AN HKDC1 HLA-A HLA-B HLA-C HMGA1 HMGA2 HMGCS1 HMGN4 HNRNPA1 HNRNPA2B1 HNRNPAB HNRNPC HNRNPD HNRNPK HNRNPL HNRNPM HNRNPR HNRNPU HOOK3 HP HPRT1 HPS6 HPX HSP90AA1 HSP90AB1 HSP90B1 HSPA1B HSPA4 HSPA5 HSPA6 HSPA8 HSPA9 HSPB1 HSPB6 HSPB7 HSPD1 HSPE1 HSPG2 HSPH1 HUWE1 IARS1 ICAM1 IDE IDH1 IDI1 IFI35 IFIT5 IFITM1 IGF2R IGFBP7 IGSF8 IL10RB IL1RAP IL6ST ILF2 ILF3 ILK IMPA1 IMPDH2 INS IPO5 IPO7 IQGAP1 IST1 ITGA1 ITGA2 ITGA3 ITGA4 ITGA5 ITGA6 ITGAV ITGB1 ITGB3 ITGB5 ITIH2 JAK1 JAM3 JPT2 JUP KARS1 KCTD12 KHSRP KIF5B KIFBP KIRREL1 KLC1 KPNA3 KPNB1 KRT1 KRT10 KRT14 KRT18 KRT19 KRT2 KRT5 KRT6B KRT7 KRT78 KRT8 KRT9 KTN1 KYAT3 L1TD1 LAMA2 LAMA4 LAMA5 LAMB1 LAMC1 LAMP1 LAMP2 LAMTOR1 LAMTOR4 LAMTOR5 LAP3 LARS1 LASP1 LCN1 LDHA LDHB LDLR LGALS1 LGALS3 LGALS3BP LGALS8 LIMS1 LIN7A LIN7C LMCD1 LMNA LMNB1 LMNB2 LNPEP LPAR1 LPP LRP1 LRRC47 LRRC8C LRRFIP1 LSM6 LSM8 LSS LTA4H LUM LYZ LZTFL1 MACF1 MAMDC2 MAN2A1 MANBA MAP1B MAP4 MAP4K4 MAPK1 MAPK3 MAPRE1 MARCKS MARS1 MAT2A MAT2B MCAM MCM2 MCM3 MDH1 MDH2 ME1 MEAK7 MFGE8 MFSD8 MGLL MIF MME MMP14 MMP2 MPST MPZL1 MRC2 MRGPRF MSN MT1M MTA2 MTAP MTHFD1 MTHFD1L MTPN MTREX MVB12A MVP MXRA8 MYADM MYH10 MYH9 MYL1 MYL12A MYL6 MYO1B MYO1C MYO6 MYOF NAA15 NACA NAGK NAMPT NAP1L1 NAP1L4 NAPA NARS1 NCAM1 NCAM2 NCKAP1 NCS1 NCSTN NECTIN2 NECTIN3 NEK9 NEO1 NES NF2 NHERF1 NIBAN1 NIBAN2 NID1 NID2 NIT2 NME1 NME2 NMT1 NNMT NONO NOTCH2 NPC1 NPEPPS NPM1 NPR2 NPTN NQO1 NRAS NRBP1 NRP1 NRP2 NSF NT5E NTM NTSR1 NUCB1 NUCLEOLIN NUDC NUDT1 NUDT4 NUDT5 NUMA1 NUP188 OLFML3 OSBP OTUB1 OXCT1 OXSR1 P3H1 P4HB PA2G4 PABPC1 PABPN1 PACSIN2 PACSIN3 PAFAH1B1 PAG1 PAICS PAIP1 PAK2 PALLD PANX1 PAPPA PAPSS1 PAPSS2 PARK7 PARP4 PARVA PATJ PCBP1 PCBP2 PCDH18 PCMT1 PCNA PCOLCE PDCD10 PDCD1LG2 PDCD4 PDCD5 PDCD6 PDCD6IP PDE8B PDGFC PDGFRA PDGFRB PDIA3 PDIA4 PDIA6 PDLIM2 PDLIM5 PDLIM7 PDXK PEBP1 PFDN2 PFDN4 PFDN5 PFDN6 PFKL PFKM PFKP PFN1 PFN3 PGAM2 PGD PGK1 PGM1 PGM2 PHB1 PHGDH PI4KA PIP4K2B PITPNA PITPNB PKM PLAA PLAC9 PLAT PLCD1 PLCD3 PLD3 PLEC PLIN3 PLOD1 PLOD2 PLOD3 PLP2 PLPP3 PLS3 PLSCR3 PLSCR4 PLTP PLXNA1 PLXNA2 PLXNB2 PLXND1 PMM2 PNP PNPLA6 POLR2J3 POR POSTN PPA1 PPFIBP1 PPIA PPIB PPIL1 PPM1G PPME1 PPP1CC PPP1R12A PPP1R7 PPP2CA PPP2R1A PPP2R2A PPP3CB PPP6R1 PPP6R3 PRDX1 PRDX3 PRDX6 PRKAB1 PRKACA PRMT1 PRMT5 PROCR PRP4K PRPF8 PRSS23 PRX PSAP PSAT1 PSD3 PSEN1 PSENEN PSMA1 PSMA2 PSMA3 PSMA4 PSMA5 PSMA6 PSMA7 PSMB1 PSMB2 PSMB3 PSMB4 PSMB5 PSMC2 PSMC3 PSMC4 PSMC5 PSMC6 PSMD1 PSMD11 PSMD12 PSMD13 PSMD2 PSMD3 PSMD4 PSMD5 PSMD6 PSMD7 PSMD9 PSMG4 PTBP1 PTGES3 PTGFRN PTGR1 PTK7 PTMA PTPA PTPN23 PTPRA PTX3 PURB PVR PXDN PYGB PYGL QARS1 QDPR QPRT QSOX1 RAB10 RAB11A RAB11FIP1 RAB13 RAB14 RAB18 RAB1A RAB21 RAB23 RAB2A RAB31 RAB32 RAB34 RAB35 RAB4B RAB5A RAB5B RAB5C RAB6A RAB7A RAB8A RAB8B RAC1 RAC2 RACK1 RAD23B RAI14 RALA RALB RAN RANBP3 RANGAP1 RAP1B RAP1GDS1 RAP2B RARS1 RASA1 RBM39 RBMXL1 RBX1 RCC2 RCN1 RCN3 RDX RECQL RETREG1 RHEB RHOA RHOB RHOC RHOG RNASET2 RNH1 RNPEP RO60 ROBO1 ROCK2 RP2 RPL11 RPL12 RPL15 RPL18 RPL19 RPL31 RPL34 RPL5 RPL7A RPLP0 RPLP1 RPLP2 RPN1 RPS12 RPS14 RPS15A RPS16 RPS18 RPS2 RPS23 RPS27A RPS28 RPS3 RPS6 RPS8 RPSA RRAGC RRAS RRAS2 RRBP1 RSU1 RTN4 RUNX3 RUVBL1 RUVBL2 S100A10 S100A11 S100A13 S100A16 S100A4 S100A8 S100A9 SAR1B SARS1 SBF2 SBSN SCAMP1 SCAMP2 SCAMP3 SCAMP4 SCARB2 SCRIB SDC1 SDC4 SDCBP SEC11A SEC13 SEC16A SEC22B SEC23A SEC23IP SEC31A SEC61B SEPTIN11 SEPTIN2 SEPTIN7 SEPTIN8 SEPTIN9 SERF2 SERPINB3 SERPINB6 SERPINB8 SERPINE1 SERPINE2 SERPINF1 SERPINH1 SF3B3 SF3B4 SFPQ SH3BGRL SH3BP4 SH3GL1 SH3KBP1 SHCBP1 SHMT2 SIRPA SKP1 SLC12A2 SLC14A1 SLC16A1 SLC16A2 SLC16A3 SLC1A3 SLC1A4 SLC1A5 SLC25A5 SLC29A1 SLC29A2 SLC2A1 SLC2A3 SLC38A1 SLC38A2 SLC38A5 SLC38A7 SLC39A14 SLC39A6 SLC3A2 SLC44A1 SLC44A2 SLC52A2 SLC5A3 SLC5A6 SLC6A15 SLC6A8 SLC7A1 SLC7A2 SLC7A5 SLC8A1 SLC9A1 SLK SMURF2 SNAP23 SND1 SNF8 SNRNP200 SNRPG SNTB2 SNX2 SOD1 SORT1 SPAG9 SPARC SPON2 SPPL2A SPTAN1 SPTBN1 SRGN SRI SRM SRP14 SRP54 SRP9 SRRM2 SRSF12 SSBP1 SSR3 STAM STAM2 STAMBP STARD3NL STAT1 STIP1 STK10 STK24 STOM STRAP STUB1 STX12 STX1B STX2 STX4 STX7 STXBP1 STXBP3 SUGT1 SUMO4 SVEP1 SVIP SYPL1 SYT7 TAGLN TAGLN2 TALDO1 TAOK1 TAOK3 TARS1 TAX1BP3 TBC1D15 TBCB TBCD TCIRG1 TCOF1 TCP1 TENM3 TENM4 TES TFG TFRC TGFBI TGM2 TGOLN2 THBS1 THBS2 THOP1 THY1 TIA1 TIMP1 TIMP2 TJP1 TKT TLN1 TMBIM1 TMED5 TMED7 TMEM106B TMEM119 TMEM184C TMEM192 TMEM200A TMEM47 TMEM63B TMEM87A TMSB10 TMSB4X TNFRSF10B TNFRSF10D TNFSF4 TNPO1 TNS2 TOLLIP TOM1 TOM1L1 TP53I3 TPD52L2 TPI1 TPM1 TPM2 TPM3 TPM4 TPP2 TRAPPC2L TRHDE TRIM23 TRIM28 TRIOBP TRIP10 TRIP13 TRMT112 TRPV2 TSG101 TSLIG3A TSN TSPAN14 TSPAN6 TSPAN9 TTC7B TTLL12 TTN TTYH3 TUBA1B TUBB TUBB2A TUBB3 TUBB4B TUBB6 TUFM TULP2 TWF1 TWF2 TXN TXNDC17 TXNIP TXNRD1 UACA UAP1 UBA1 UBA2 UBA5 UBA6 UBAP2L UBE2K UBE2L3 UBE2N UBL3 UBLCP1 UBQLN2 UBR4 UBTD2 UCHL1 UCHL3 UCHL5 UEVLD UGDH UGGT1 UGP2 ULBP1 UNC45A UPF1 USO1 USP14 USP15 USP24 USP5 UTRN VAMP3 VAMP5 VANGL1 VARS1 VASN VASP VAT1 VAT1L VCAN VCL VCP VDAC1 VIM VPS25 VPS26A VPS26B VPS28 VPS35 VPS37B VPS37C VPS4A VTA1 VTI1B WARS1 WASF2 WASHC4 WASHC5 WDR1 WDR26 WDR77 WLS XPNPEP1 XPO1 XPO7 XPOT XRCC5 XRCC6 YARS1 YES1 YKT6 YWHAB YWHAE YWHAG YWHAQ YWHAZ ZC3HAV1 ZDHHC20 ZDHHC5 ZNF268 ZW10 ZYX
